Paper: PMC5531538
Gene lists read by software from the paper's tables and supplementary files (Rummagene). Names were converted to human gene symbols, whatever the organism studied; row order is not kept.

Column: pone.0181038.s009.docx-0-Unnamed_0
Caption: Table 2, **S2 Table**  Ten loci with significant sex-difference for WHRadjBMI identified by the one-stage approaches.The table shows the lead variants identified by the two one-stage approaches [Diff5e-8] and [Overall1e-5→DiffαDiff] that were applied to the sex-stratified GWAMA results for WHRadjBMI (up to 77,000 men and 98,000 women) from the GIANT consortium [12]. Significant sex-difference P-Values (corrected for correlation between strata using r = 0.05 as estimated from the GIANT data on 77,000 men and 98,000 women) are marked in bold. Sex-difference P-Values (uncorrected for correlation) were added to the table for comparison.(DOCX)  Click here for additional data file
Genes (8): LRRC69, PPARG, ADAMTS9, TNFAIP8, VEGFA, SLC30A10, ITPR2, NKX3-1
